Source: Rummagene, which extracts columns of genes from supplementary tables. Genes are given as human symbols even where the study used another organism, and not in the table's order.

Genes (5): OTULIN OTULINL ATPSCKMT IRX2 MTRR
Column: mv-v16-2659.nxml--Human_RPE
Caption: 55 known candidate genes, of which 30 are expressed in human retina and/or RPE (**Table 2**)  Genes within the linked region on chromosome 5 that are expressed in human retina and/or human RPENSUN2PAPD7SEMA5ATRI0UBE2QL1ZNF622

Genes (5): ANKH CCT5 ADCY2 CLPTM1L CMBL
Column: mv-v16-2659.nxml--Human_Retina_and_RPE

Genes (6): RETREG1 FBXL7 ICE1 FASTKD3 DAP CTNND2
Column: mv-v16-2659.nxml--Unnamed_3

Genes (6): MYO10 MARCHF6 NDUFS6 MED10 MRPL36 LPCAT1
Column: mv-v16-2659.nxml--Unnamed_4

Genes (5): TENT4A NSUN2 SEMA5A ZNF622 UBE2QL1
Column: mv-v16-2659.nxml--Unnamed_5

Paper: PMC3002954
